Paper: PMC10354099 (part 1 of 2)
Gene lists read by software from the paper's tables and supplementary files (Rummagene). Names were converted to human gene symbols, whatever the organism studied; row order is not kept.

Column: 41392_2023_1487_MOESM6_ESM.xlsx-Table_S5_DEG_List-shATF1_1_DN
Caption: Supplementary Figs. S1-9, Table S1-**5**  Supplementary Table 5
Genes (1029): SLC22A3, RPSA2, KITLG, PPP1R13B, HAUS5, ZDHHC23, CDKN3, ADD2, AOX1, CD320, SGK3, FEN1, CLGN, FIZ1, TNS1, ADCY3, ARID1A, RRAS, IMMP1L, ARHGEF5, CBFB, FBLN7, AAMDC, CYP2S1, MCM5, ADM2, GALNT1, POLR1H, FAM50B, PYGO1, WDR76, MEST, IGFBP3, CTDSP1, GPRIN1, MAP7D1, DHFR, ACVR1B, CDH24, MMS22L, HPCAL4, E2F2, BRIP1, CEMIP, DCUN1D3, SLBP, FAM111B, CHTF18, CLSPN, MRPS28, SCML2, VSIG10, PPP1R13L, TMEM154, SDK1, FKBP4, THRA, CDCA7L, RARG, SLITRK5, POLA1, SRRM3, HHEX, DGUOK, SRM, GTSE1, NSUN7, CSRP2, FAF1, MAST1, GSTM1, ARHGEF35, BCL2, PCNA, TAF9, RTN4, ERFE, NME1, TIGD7, CDK6, CLDN7, ICAM1, OPHN1, SYBU, SMIM3, RAVER2, NDUFAF3, ZYX, ATF4, HELLS, RTN4R, JDP2, RAP1GAP2, MPP4, TMEM107, TSSK6, EZH2, TMEM177, COL9A2, ERGIC1, SYT13, FAM86B1, HSPA12B, EXO5, PRR11, TMEM108, RIMS2, CTSV, KIF15, GMPR, SBK1, ALG10B, MFAP3L, ASTE1, KCNAB2, ASPHD2, KLF11, DDAH1, FCHO1, PXYLP1, CDT1, NME1-NME2, FAM111A, LIMK2, PYCR1, RARA, RBL1, DTNB, HNRNPA3, F8, KCNK2, ATRNL1, FLOT2, FDXACB1, C21orf58, CEP78, PDLIM1, UBB, KRTAP2-3, ROBO4, PPM1E, CATSPERT, OSBPL6, SLC45A3, KLF15, STMN1, ZDHHC8, PCIF1, SF3A2, HMGA1, CHRNA5, RUNDC3B, SNX17, DCLK2, RHOU, SLC6A9, TMEM117, POU6F1, ITGB5, AP1M1, CGN, MCM10, APBB1, TMEM97, ESCO2, CLDN3, APLN, RTKN2, WNT5B, PAICS, NLE1, SRRD, ZNF32, H3-3B, MAF1, CDIP1, SESN2, USP1, LHX4, GUCY1B1, RNASEH2A, KREMEN2, CTDSPL, E2F8, FAM81A, TMEM250, NBPF3, HIRIP3, DNA2, FHL3, NRM, PAGR1, ODC1, MPI, TMEM109, FRMD4A, PKIA, POFUT1, HGH1, MOXD1, TUBB4A, TMEM70, P2RX5, CALML4, DENND2B, TMOD1, PAQR4, GK, RTL8B, PRKCH, PMF1, PCLAF, APIP, SLC1A5, TMCC2, HAUS1, CIZ1, RAD54L, NRAS, SMCO4, THBS4, NUP62, MCM2, MYBL2, PRR14, SF3A3, JPH1, NFATC2, RASSF5, PAXX, LIMA1, EPCAM, FAXC, DIPK1A, SLC43A3, PDE4B, NANP, STEAP2, SDC1, CLCN5, PPP4R4, RNF150, EEPD1, CGAS, KIF18B, FANCG, FIGNL1, MTHFD2, LHPP, NUP210, UBE2C, FGFRL1, NECTIN1, SLX4, PKMYT1, ENOPH1, G0S2, RPL39L, SLC8B1, MICALL1, FANCD2, KHSRP, ETV4, MAD2L2, CD274, SCLT1, SYNGR2, ZWINT, ACVR1, RAB3IL1, MPV17L2, DTYMK, SP5, PDE9A, WDR83OS, SBDS, TCAF2, LZTS1, EFHD1, FANCA, SLC3A2, PARP1, CRYL1, PEDS1, RASGRF1, POC1A, SLC1A4, ARRB2, AK2, SHANK1, MPZL2, LOX, DTL, MPP2, DUT, PRELID3A, RTL8C, WIZ, SLC39A1, DAAM2, RHBDD1, TLN1, ADK, AXL, PLAAT1, RAPGEF6, TPRA1, RNFT2, CDH3, RPUSD1, TMEM171, TROAP, IFRD2, CYB5R5, CMTM1, PARD6A, SLC29A1, SECTM1, EXO1, RGS5, TENT4A, DGAT2, CYTH1, GRN, CRTC3, LY6K, MCM7, ARNT2, SUPT3H, MUTYH, ZCCHC8, LIMS2, EME1, TK1, RFC4, RUMY4, HYAL3, ADGRB2, TMUB1, SUSD3, BEND4, SLC35E4, CEBPA, PRIM1, FBL, LZTS2, SAMD13, SLC4A4, METTL27, SLC27A4, STAC, PLD5, HASPIN, DSC2, MED22, PAXIP1, PDLIM3, TOMM5, CHSY1, LIN7B, HPSE, FKBP5, RCE1, MYEF2, PTCD2, LSM2, IL12A, OIP5, AMOT, MCM3, POLD1, UBE2N, TEAD3, NRROS, TEX30, NCAPH2, SHISAL1, SKA3, SNRPD2, NUP85, ZNF552, ARPP19, CMTM7, POLDIP2, PPFIA4, TRIM9, LYL1, PTP4A3, OSBP2, TEDC2, ACSM4, TUBA4A, CHAC1, DNAJC19, CCNJL, LHX6, POLE2, SORBS1, FBXO46, NNT, C1R, LHFPL4, ZNF695, PDE3B, HES7, PLAC1, TSEN15, TCF7, HAUS4, MCIDAS, CNNM4, B3GALT1, ARHGAP19, SEMA6B, PIP5K1A, IL17RD, ACTN4, NT5DC2, ZNF718, VSIG10L, FAM174B, ZNF530, IGFBP2, PPME1, BOP1, GUSB, COBLL1, VAT1, NAV3, HIP1, GMNN, LCA5, SHCBP1, RAD54B, MTBP, KIF21B, BIRC5, C1QL1, FBLIM1, FABP5, H1-0, ASAP1, ETNK2, SLC37A4, BLM, TCF20, LIG1, ABRACL, GNAO1, GPR161, PCDHB2, MYH9, LRRC8D, ESAM, PSAT1, INHBE, NSMCE2, SCN9A, RIPOR1, CERS5, UBE2S, CHAF1A, ACBD7, THBD, PPP1R12C, ACAA2, NUDT8, TBC1D13, EVL, UCN2, ARHGAP1, MAP1S, PTMS, EIF2B1, TMCO4, SPIN1, RELT, TRIB3, RNPS1, PSRC1, OTULINL, PHF19, RMI2, CD151, ELK3, KHDRBS3, FST, RPIA, DCLRE1A, CDCA7, SLC7A5, C2orf72, STC1, PHACTR1, TC2N, ALDH1L2, SHANK3, RAD9A, ARSB, NAGA, TBXA2R, HSPA2, C14orf93, B4GALT3, TMEM200B, PAN3, CYSTM1, ZDHHC16, GINS1, XRCC2, JUND, TMEM201, S1PR2, NAGS, DCTN1, KLHL12, FOXRED2, RPS6KA5, RAP1GAP, LCP1, YARS1, GPT2, SESN1, ZNF576, LMNB2, TCF7L1, MAGT1, PAQR5, SEMA4D, NDRG1, PLK4, BCL2L12, SUMO3, PRKAR2B, AFAP1L1, PLOD3, SNRPF, ATG9A, PXDC1, PID1, KRT80, PM20D2, SCARA3, NPY1R, SH3KBP1, ZNF395, ARPC5, HCN3, SMPD4, AURKB, ARHGDIA, EML5, FUT1, DIAPH1, ADGRV1, DDN, NRGN, MMD, REEP1, TMEM25, AKAP12, OAF, ST6GALNAC3, FANCE, TMEM216, PCDHGA11, PRKACA, DES, GADD45A, CA2, EVA1C, HTR7, NLRX1, FOXP2, APLF, CFAP20DC, TP73, SMAD9, BRI3BP, SLC7A2, CYP1A1, CYTH4, TCOF1, SLC30A3, BMAL2, MICB, RNF112, ASF1B, PLEKHO1, CDC6, MND1, PDXP, MCM4, GABRA3, PHF5A, PRIMPOL, H2AX, NOC4L, ZNF296, TIMM44, PRPF4, ULBP2, CAPN5, FHL2, GPR19, PTK7, DIAPH3, ITGA5, L3MBTL4, ADAP2, GRB7, DPF2, ANK3, HACE1, PDE5A, SCRIB, GPR160, SPC25, CA13, FOSL1, ZMAT5, ATF3, MAK16, RRP1, KCNMB4, CASKIN2, SIRPA, TUBB6, INSYN2B, MZT1, RHEBL1, CERKL, NKIRAS2, SP6, ZNF365, BCS1L, ZFPM2, RAD51D, PTN, ZNF598, HNF4G, MAP3K21, CORO7, RRM2, RFX2, MVB12B, LOXL3, MT2A, ENTREP3, SDC4, NEURL1B, RASL10A, NFIL3, PIM3, TMEM268, DUSP7, SLAIN1, DCLRE1B, TUBA1B, HROB, CRABP2, GINS3, MORN4, MTLN, CABLES2, XPO6, REPS1, FAM53A, PHGDH, IFNLR1, RFC3, TLCD5, ZBED4, RGS19, POM121, TYMS, FYCO1, LRIG3, PRSS51, SLC66A3, ASIC1, PRSS12, ZNF614, EBP, APOBEC3B, CD83, STPG1, PEX10, FBXO17, XYLB, ADAMTS6, THOC6, PCK2, MATN2, UGT8, SLC68A1, CDK16, GRAMD4, MCM6, GLO1, GATA2, UNG, ARG2, SLC9A1, E2F1, SLC16A10, EGR1, LAMB3, LYPD6, ACOT2, SAMD1, USP31, CHMP4C, ZBED3, MT1E, NCAPH, FBXO27, CBARP, POLD3, RAB12, METTL26, LEF1, HOOK1, GPR3, TPD52, YES1, MOB3B, TEDC1, FCRLB, NEIL3, CA9, FRS3, URGCP, CRISPLD1, PPP4C, ATP6V1E2, H1-10, FAM171A1, FEZF1, ARL6IP6, CDC20, CBX2, PIM1, SIX5, KATNB1, SLC27A2, KIAA0040, MYADM, SPC24, CNIH2, NCS1, HSD17B6, PKN3, CDK4, DUSP9, CHAF1B, POLR3G, ADCK2, TSPAN33, NIPAL1, CDK5R1, PAEP, RAPGEF5, PASK, AADAT, MYB, SH2B2, IL11, ENOX1, BARD1, RNASEH1, FANCI, POLR3K, NIBAN1, COPS7A, ZNF185, SLC16A14, POLR1G, APC2, HNRNPAB, FLNC, ZNRF3, CDK15, MAP3K10, CALHM3, BMP8B, NDNF, ATP5PO, GPR157, NR4A1, BCHE, ZNF620, TMEM71, TXNIP, CDCA5, NUDT21, NYNRIN, ERLIN1, EXOSC8, FOXN3, GRAMD1B, KRT81, PABPC4L, NUMBL, RGMB, LDB2, MPC1, RASSF1, AMER1, PHF2, TTC7B, N4BP1, JPH2, HMGB2, NUF2, CENPU, ARHGDIB, RIMS3, HDAC9, LHX9, WTIP, NELFA, H2AZ1, VEPH1, NFYC, FIRRM, ARHGAP20, MNX1, H4C3, GPR176, FGF5, DAPK2, ZNF367, TCEA3, PLEKHA6, TUBB, MLXIP, ARL2, NTSR1, MBNL1, CAPZA1, FAM131C, PIK3AP1, NELL2, FBXO5, RTL8A, PIMREG, CENPH, FERMT1, DRAP1, CHN1, SLC25A24, WDR17, RUMY1, TFCP2L1, CXCL1, ESYT1, WIPF1, LRRC40, YY2, PTTG1, RBPMS2, TIGD3, DHRS13, HMMR, CDCA4, MESD, FEM1A, MELK, HOXB9, SIAH2, HSPA6, CSRNP3, GALNT6, CTH, GNPDA1, RBBP8, HMG20A, SGTA, IGSF9, RASSF2, SERPINB8, NSD2, PIK3CD, SOX9, SENP1, TNFRSF11A, EHMT2, RAB39A, NACC2, PTGS2, NKX6-1, IGFBPL1, CDC45, ATAD5, ARAF, LRRC8C, LPAR1, SAPCD2, IGSF3, MFSD2A, SCMH1, KCNK5, RPS6KA1, FGD1, PSMC3IP, UBE2T, ICAM2, E2F4, GNAL, AHRR, BBS5, ARHGAP9, ZNF219, ENO2, ELMOD1, ACD, ZNF385B, ATF1, SP4, SNRPA, ATAD2, APBA1, CDC42EP1, PCOLCE, POLA2, SHMT1, MTHFD1L, COPS3, CSF1R, KRT8, SYT1, SOCS2, CSRNP1, CENPV, GPR35, GLUL, SCARF2, PPP1R26, SFXN1, TICRR, TRAPPC1, PCGF6, NEDD4L, ANKRD40, FOSL2, NMU, FOXM1, CIP2A, TMEM14A, SLCO4C1, TUBE1, REEP4, PCDH1, GAMT, GINS4, SFXN2, KCTD12, ZNF883, RAVER1, NDRG3, P3H3, TONSL, CREB3L4, CARHSP1, ALKBH3, CNN3, S1PR5, STK40, NPL, MAP3K3, MIS18A, TRIM26, WNT10B, KCNS3, INPP5B, RAD51, SLC25A4, SLC4A3, TFAP4, LSM6, CCDC15, DPF1, NPAS2, GINS2, TMEM44, RASEF, XRCC3, RETREG1, AP4S1, MED30, SNAPC2, TCF19, TMEM237, SAAL1, RFC2, CASP2, BATF3, EIF4EBP1, PAQR7, SAE1, ADISSP, TRIM35, CSRP1, TEAD4, HR, SLC36A4, HMGN2, WASF2, PCOLCE2, ST6GALNAC4, AGBL3, TTL, IFT46, TTC39C, CPAP, SLC35F6, IL22RA1, CDCP1, CALB2, B4GALNT1, PLD6, ZCCHC4, ST7, FMNL3, CDK2, ZDHHC18, ASNS, WDHD1

Column: 41392_2023_1487_MOESM6_ESM.xlsx-Table_S5_DEG_List-shATF1_1_UP
Caption: Supplementary Figs. S1-9, Table S1-**5**  Supplementary Table 5
Genes (743): GLCCI1, KBTBD3, DPYSL2, DUSP6, ATOSA, JAG2, APOL1, CSAD, SLAMF7, SCP2, HEXIM1, MPND, SLC38A9, SORBS2, SHPK, MILR1, BTBD9, COL7A1, CD302, MAP3K14, CALCOCO1, GABRE, NUAK1, MMP24OS, PLXNB3, DYNC2LI1, TIRAP, CACNA1H, FBXO32, AGR2, TM4SF18, TENT5C, RMDN2, IDUA, DENND6B, FLNB, ANKRD46, PLOD2, H2BC21, RNF103, AHNAK, SYNE1, RAP2C, ZIC2, SCN2A, SLC46A3, ABCA1, ZNF81, BRWD1, BLZF1, HIVEP2, C5, MRC2, MPV17, ZC3HAV1L, DNAAF9, ZNF708, ABCD1, DNAAF3, KLHL4, MUC5B, IL17RB, SLC24A1, OLFML3, PLIN4, DRC9, SAMD9, LIPT1, ETV6, RSPH3, CABLES1, IFITM10, GPR158, SMIM14, BHLHE40, TCP11L2, MEGF6, ETFB, SLC25A42, CLIC3, L3HYPDH, ALS2CL, ZBTB3, ZNF703, MOK, ZNF420, NFKBIZ, PPM1H, SNCG, RAB3A, TPP1, CCNT2, LIG4, STAT2, PGPEP1, DEPTOR, PLEKHG3, MAP1A, DCP2, KIF3B, KIAA0319L, PDZK1, WBP1, TPCN1, TNIK, SERPINA1, FN1, PLD1, LACTB, SPTB, HES1, HSPG2, NTN4, APOL6, POLI, PTPRS, CLDN1, CRELD1, ETFRF1, HMBOX1, PSMB9, ADAMTSL5, PARP14, LIPH, ZSWIM8, BCL3, TTN, ARL4C, SPATA7, SLC27A3, ALDH3B1, BANK1, MEIS1, PNPLA3, MVP, SLC12A9, ARL6IP5, TMT1A, PCED1B, RGL1, CEP126, LAMA4, IGIP, SKIL, DOCK9, TRIOBP, COL6A3, AACS, MTRES1, COL4A1, SHROOM2, SUSD2, ZNF276, MFGE8, APOL3, TGFB2, CDC42EP3, CSNK1G1, ZBTB34, CAPS, YOD1, PTPRM, AKR1C2, ENTPD7, CPEB3, RWDD2A, GPR135, SHFL, MEX3B, SPDEF, CFAP263, PKIB, S100P, IQSEC2, CLBA1, LURAP1L, IQCH, MXD4, ELFN2, DPYSL3, DZANK1, MTHFR, KLHL24, LMCD1, TP53INP1, FBXO16, WDR31, RAB26, PLXND1, HEG1, BTBD19, USP43, LAMB1, RIPK4, C1QTNF6, ABCC3, CBR4, AVL9, PDGFA, ZBTB37, JAG1, LATS1, FGGY, COL6A1, YPEL5, RNF170, DNAJB9, APOL2, NRP1, ZNF91, PCMTD1, BFSP1, ZNF254, TPGS1, AFAP1L2, PROS1, PLCB1, CSNK2B, IFT43, ZNF805, RFX3, MYO7A, SEMA3C, USPL1, COPG2, NAGLU, SHANK2, TGFBR3, AMT, S100A6, WIPI1, PLXDC2, PARD6B, SELENOM, TNFRSF14, ABCC2, LRP5, ATP8B3, TRIM2, DYSF, EVI2A, NPTXR, RETSAT, SLC25A53, GOLGB1, SLC6A19, SSBP2, IFT80, MXRA8, NMNAT2, NPR3, MICALL2, RHOB, PEX11A, FRMD6, ATXN1, TAF11, ZNF224, CTSD, ALDH3A1, FAM13B, PLXNA1, ERCC5, NKX3-2, RHOV, ANKRD42, IRX5, COL18A1, GBP3, LAMC2, KIAA1671, PLCH1, ABCC1, LONRF3, SWT1, PLSCR4, GPR153, LFNG, MT-ATP8, TAPBP, MLPH, SOX4, BPHL, OBSCN, PARD3B, RNF213, TMEM53, PAFAH2, MINDY2, LAMB2, PODXL, FBXO36, MLYCD, TSC22D1, TLR4, MAFA, C1RL, PARP9, ABCG1, DBP, CYP4V2, CASD1, ZNF605, IRF2BP2, CST1, TMEM87A, CAMK1D, SLC35F5, H2AC6, DENND4C, ANGPTL4, CDH11, PIM2, KDM6B, DPCD, TMEM231, RNF207, SPTLC3, SLC22A4, TNRC6B, RSRP1, SEC14L2, ZMAT3, CLSTN3, INTU, TPRG1L, ATP2A1, LRRC27, VGLL4, STS, SLC2A3, SCARF1, PIK3R3, DIO2, CST4, RAB30, SHC1, TENT5A, SULT1C2, PMEPA1, IL1RAP, LY6G5B, LYRM2, CLN8, TMC8, SLITRK6, CSGALNACT1, FBXL8, ENDOV, AMIGO2, FHL1, PAQR6, LPCAT2, ZC3H12A, CXXC5, CPEB4, MAOA, HMGA2, BDKRB2, SPSB2, NOX5, UBE2H, EYA4, PPARG, OSGIN1, TOGARAM1, SHTN1, NR2F1, SARDH, SPACA9, RAB11FIP1, PLEKHH1, KPNA5, IGFN1, NR1D1, TMTC1, ARSG, RAET1E, IGFBP1, TTLL3, SYNJ2, AQP3, RAB36, TFF3, ANXA8, KIAA0232, SHISA2, PLCH2, COL6A2, TMEM135, IL10RB, ZNF717, PCDH7, TRANK1, B3GNT3, IDS, ZFC3H1, ATG16L2, PNMA2, SLC38A4, ADGRF5, GALT, PKD2, CCDC78, ZNF583, SYT17, PDK4, SLC67A2, ARRDC3, RAET1G, KALRN, SLC16A5, TANK, PBXIP1, ACSS1, SCG2, ID2, CST2, MXD1, SPTBN5, NSUN3, NPEPL1, DST, PNPLA7, SACK1A, ZNF75D, P2RX6, ASPHD1, DNAL4, MARCKSL1, ASIC3, TOM1, SATB1, BMP1, SAT1, INHBB, FBLN1, KRABD5, IGFBP6, DNAJC27, MARF1, EPB41L4B, TRIB1, PPP2R5B, GALNS, IL6ST, CBLN3, PECAM1, MORC4, PYGB, GPR155, IKZF2, NPHP1, TNS4, HTRA3, SSH3, AMMECR1, GSN, RAB40B, BAMBI, TRIM5, PARP10, HOMEZ, GRAMD2B, SGSH, INPP5D, NUDT12, NPDC1, DICER1, CSF1, ARHGAP40, TP53INP2, C12orf76, BLCAP, ERI2, HIPK2, SLC2A6, AHNAK2, ITPR2, INSIG1, UPK3B, GCC2, PAX8, KDM5B, COL5A2, GBP1, SIDT1, CD82, SAMD9L, CCNG2, ADAMTS9, KIAA1217, MAGI1, SMIM19, MYOM3, AHR, KAT2B, PFKFB2, EME2, SLFN5, LPAR2, CPA4, BCL6, HMGCS1, PTGFR, PCYT2, ARMC9, GGPS1, EFR3A, HAS3, FOXO4, DHX58, LPIN3, AKR1C1, ZNF138, UBXN11, NMRK1, LTBP2, LMNTD2, NBEAL1, ST3GAL5, ZNF814, PTK6, HCN2, ENPP2, KAZALD1, STRA6, NAT1, ZNF699, SIGIRR, LIPA, IQGAP2, ARLN, HBP1, ADM, ITGB4, PSMB8, PLPP3, IFI44L, ZNF70, IGDCC4, LTK, GGT5, NABP1, TNFRSF19, SPRED1, SNAI2, IL18BP, B9D1, FBXL13, MTMR3, THBS3, GFPT2, FBN1, GPRC5C, PLEKHA7, HSF4, DMPK, SIPA1L2, RASGRP3, KCTD1, HHAT, SYS1, QPCT, OSBPL7, ATP8A1, CYBA, TMEM63C, SUOX, ARSD, SYTL2, SGPP2, CYBRD1, ADAMTS17, PLAT, FHDC1, SLC67A1, WNT5A, PRAF2, MYD88, SLC25A45, LRP10, GBP2, NAT14, ABCA3, RAB43, SREBF1, TDG, ZFYVE28, S100A4, OAS1, TMEM150A, FIBCD1, MYL5, SLC26A1, PITPNM3, SFXN3, CNNM2, DYRK1B, POU3F2, OTUB2, MYH15, COBL, FMN1, MX2, ERCC6, RASA1, FAM185A, SESN3, PDGFRB, SDC2, RAB27B, ATOH8, TLCD2, CGNL1, SBK3, SLC49A3, SNED1, LAMA5, POLD4, PBX1, CTXN1, MEIS3, PNRC1, SYNPO, LPAR5, EPB41L4A, HIVEP1, PIAS3, ITGAV, ACVRL1, NFAT5, APOOL, ZNF341, NIPAL2, IQCK, MUC5AC, MZF1, TNXB, GIPR, COL5A1, EFR3B, PPARA, BBS12, CCDC69, DDO, WNK3, TACC2, VIPR1, PIK3C2B, RBM43, IFIH1, PSTK, ABTB2, NCOA3, SHH, AVIL, DKK3, JUP, GALNT10, CREBRF, RBM48, KLHL28, TCEA2, VSTM2L, TMEM184A, FMOD, ALPP, CFAP44, EPAS1, TRIB2, TNFRSF21, CHURC1, ABCA7, GLI4, SEMA3A, RIC1, IFT172, SLC30A1, BMP4, CREB3L1, CFP, LIPG, SLC26A6, SDR16C5, F13A1, PRICKLE2, ZNF488, ARHGAP31, IRF1, DNAH2, ARHGEF6, SPRED3, ATP10A, LZTFL1, DUSP16, GALNT5, DUSP18, TM7SF2, NOXA1, MED23, EDA, GMIP, SLFN12, NAV1, GPR37, WDR83, TRPM4, F2R, KIF9, JCAD, DNAH5, PLA2G6, TRIM8, PTPRE, VAMP1, LGALS3, PLCD3, COL1A1, ZNF467, STK32A, ZNF397, YPEL2, ADGRG2, ADAMTS15, NEBL, APOBEC3F, RUFY3, DHRS2, PGF, SEZ6L2, SRGAP3, ACAD10, TLR3, CEBPD, PEX11B, ZNF18, FOXQ1, EEIG1, H2BC5, MYOF, PON2, COG8

Column: 41392_2023_1487_MOESM6_ESM.xlsx-Table_S5_DEG_List-shATF1_4_DN
Caption: Supplementary Figs. S1-9, Table S1-**5**  Supplementary Table 5
Genes (651): SMC1A, COL4A2, UCN2, GOLGA8N, ANAPC10, GINS2, RNF182, ZNF83, GPR176, DSC2, SYPL2, ZNF22, MRPS27, PER2, GAS6, MFAP3L, CYTH4, PRR5L, SPAG16, NEIL2, EIF4E3, ZNF93, KIF11, BLOC1S5, SYPL1, SEC22B, RIPOR3, NAB2, ZNF558, MNX1, PNPLA4, GOLGA7B, CCDC15, SLC6A19, IL1RAP, TMOD2, NEK7, GEMIN8, TCF19, IGFN1, THSD4, JAZF1, RARA, PRKX, CRISPLD2, CNIH2, ALG10B, ZFP30, ZNF724, COL9A3, TMOD1, COA3, CEP162, APEX2, ZNF468, ZNF101, MYADM, SPC24, RFX2, MAGEE1, E2F3, B4GALNT3, RRN3, HSPA5, IFT22, FAM78A, DUSP3, ZBTB46, LHX4, LMX1B, CYP2S1, KHSRP, LRRC58, SNED1, CD33, METTL22, PRPS2, PABPC4L, MATCAP2, SNX22, STRA6, RFC3, NELFCD, SHISA2, TAB3, ZNF28, ZNF160, MRPS18A, GPR19, CTDSPL2, SERTAD2, ZNF320, SEMA7A, MICAL2, PDE4B, MCM8, SCIN, FAAP24, IFT56, CMTM1, ZNF699, ATF1, SMIM8, TMEM216, FAM241A, ZNF91, CENPN, IL17RD, ERRFI1, ENOX1, GRAMD1C, FHDC1, SPRY4, FAM107B, ABITRAM, SERTAD4, ZNF566, TUSC3, ZNF701, LRCH1, IGFBP2, SNTB1, SLCO4A1, SHANK3, PAK1IP1, ACYP1, ZNF506, ARNT2, FOXR2, TMEM123, CROT, FAM20C, APPL1, E2F2, SNAP23, SURF2, ATF7IP2, SCUBE3, RRM2, ZNF790, EAF1, CORO1A, UCK1, SESTD1, EXOSC8, TIMM21, IL13RA2, RAPGEF3, CARD10, ARG2, CLCN5, MAGI2, FAM120C, RPA1, GOLGA6L9, INHBE, APPL2, ZNF624, ALG11, RAB7A, GALNT13, RHOC, NALF1, PLIN4, PDGFRB, AMER1, PCBP3, ZBTB26, ZNF527, GALNT6, ZNF782, GPR160, ZNF772, ZNF280C, ZNF43, NME7, PVR, ZNF112, KIF21B, ACSL4, OAZ1, FMNL3, SCG2, LAMA3, SHISA3, UBE2E3, FAM234B, TBL1X, ZNF718, CHPT1, HERC3, CCDC22, ZNF546, CEP78, XRRA1, RUMY4, PLGRKT, TBC1D19, RANBP9, MAP6D1, CD82, ALG9, CALML4, ZNF132, SHPK, ZNF419, SLC41A3, NIPSNAP2, ZNF85, LACC1, ICA1L, EGR1, RHBDD1, ZNF266, PSAT1, XPR1, SLC7A5, NIPAL1, DHRS2, BLM, LMNB2, TANGO2, SLC19A2, FBXL20, TIGD7, CTTN, PAGR1, MAFA, PLP2, NANOS1, ZNF136, GRPEL2, HTRA3, ERI1, BOC, MYD88, CCDC167, ANKRD40, SLC16A10, NALCN, OLFML3, ICOSLG, SLC30A3, ZNF551, JUN, ETS1, TDRP, HMGA1, SCARA3, SEC14L6, STK33, TMEM63B, CXCL1, MMD, DDN, CAMK2N2, TIMM17B, EMP1, TRIB3, CRYL1, COL6A3, BMP5, ZNF44, ILDR2, LYPD3, TOX2, SMAD6, LRRC23, PRPSAP2, TEX30, HPCAL4, USP37, ANKRD13A, EPAS1, TMEM254, CEBPA, RUNDC3B, RNF141, MYCBP, ROBO4, PHGDH, ZNF100, EIF2S3, DAAM2, FAXC, KRT86, LPAR1, TMEM97, DBP, NDUFB11, RAB20, BTG2, GK, MTMR8, PARP11, AFAP1L1, C5orf34, RNF152, FAM86B1, MMAA, SKA3, ZNF611, INAVA, POLR3G, NAA40, SRXN1, IL6R, S1PR2, CPA4, CCND1, EFHD1, H4C3, EVL, PGF, ZNF365, ZNF420, DHRS13, NCK2, DES, GPT2, KAT2B, LEF1, SBK1, LHFPL2, GRB7, FAM111B, CYSRT1, IER3, SAMD12, NDUFA9, FAM167A, VWA1, CDH24, ZNF77, MGRN1, ABCA5, SDR42E1, CFAP298, NPEPPS, SLC7A11, CHAF1B, SLC29A1, POMK, MAP1A, IER5L, DNM3, LRRC75A, VLDLR, SH3BP4, MEF2C, BDKRB2, ZFP69B, WDR45, PTP4A2, MT2A, RTTN, PDZK1, USP49, WNT5B, GLYCTK, CFAP20DC, HES6, TP73, MRPS17, VIPR1, SLC39A1, FBXW5, ELL2, ZKSCAN2, CASP7, LAMP1, BBS7, ELOF1, COPZ1, SLC2A8, ESCO2, SMAD9, FERMT2, SLX4, FIRRM, CTH, PDGFA, FCF1, PCDHGA11, DPF3, ZNF594, AGPAT5, ZNF426, PPP1R35, ZNF322, SDHD, LRBA, LPAR5, METTL15, CASZ1, VDR, ADAM8, TMEM81, TYMS, YY2, DDB2, RBBP7, DTNB, MEA1, CALB2, REEP1, LRRIQ1, SCYL3, HECTD3, TFPT, S100A3, B3GALT5, CA9, PGBD1, PIERCE1, PGM2L1, FBN2, ZNF799, GPR3, ARHGEF5, SRRM3, GUCY1B1, KDM5C, PPFIA4, PTN, DARS2, NRM, DDIT4, ABCC2, ARHGAP9, EFNB2, DBNDD1, S100P, MNS1, JADE3, ZNF57, PCDHB2, FAM110B, FOXO3B, TMEM170B, G0S2, EMILIN2, ZNF45, SH3BP1, C20orf204, WWOX, UBASH3B, ZNF761, TRNAU1AP, SUSD2, AKR1C2, ZNF808, TMEM255B, PRKAR2B, FLNC, CMTM8, DLGAP4, MRPS28, SLC35G1, STC2, RPGR, RNF150, ANXA8, GEMIN7, LAPTM5, FLVCR1, TENT5B, MTMR6, ZNF695, SEMA6B, BABAM2, APLP1, L1CAM, ZNF600, G6PD, METRNL, ZNF700, ZNF559, FOSL1, TMEM107, TCTN2, ZNF613, WBP2, TENT4A, TADA1, BAIAP3, KLHL5, PRKCE, HNRNPUL2, CHAC1, CAD, CCDC74A, CRYZ, VEGFA, SP6, KRTAP2-3, CDK16, SLC25A30, IQGAP2, SLC19A1, PARD6B, USP6NL, LCP1, MNMIP1, TSPAN33, SPTY2D1, ANKAR, TMEM117, CBARP, CDK15, TNFRSF10D, PSMC3IP, SLC6A8, IL1RAPL1, ACBD7, ZNF10, LRATD2, APOO, LRIG1, CANT1, UTP14C, LTA4H, MVB12B, RPRD1A, CHAMP1, VCF2, ZNF549, ASTE1, GPALPP1, BOLA2B, CCNJ, POLA1, ARHGAP1, SAMTOR, ZNF440, DAZAP2, LZTS1, CERKL, DRAM1, ADAM11, TBC1D22B, SERPINF1, PRUNE1, TTC39C, SHH, ARHGAP45, TENM3, GABPB2, ZNF816, SOCS3, ZNF141, AFAP1L2, GYG2, SRGN, FMNL1, GSTM1, PAEP, JDP2, PARD6A, RRP1, SLC1A4, TCF7, HSDL2, GDF15, AVEN, MAP3K21, EXO5, TIGD3, ZNF850, SUV39H1, REPS2, ZNF486, GRIPAP1, CA5B, STPG1, TIMP3, ASNS, SLC38A1, PCED1B, RBM4, RASSF2, MAP2K6, NFKBIE, INPP5A, ADM, NUP160, H1-0, PSMD9, FAM234A, SLC35D1, SLC25A27, ANKRD44, ZNF530, POGLUT2, ZFP28, JPH2, KCNK2, RBFA, RCBTB2, GNAZ, TGFBI, GPRC5C, UXT, GNG12, GLIS3, DEK, CDKN2D, RORB, NOX5, ASAP3, UBQLN2, ABL2, TMCC2, PODXL, CDC42BPA, TTLL1, ADGRV1, PARD6G, DUSP9, TRIM13, FBLIM1, ETNK2, CSF1R, PLEKHM3, STS, ENO2, CLCN4, CS, SLITRK5, SPATA13, SLC66A2, RIMS2, CD83, ZNF567, UBE2D4, ZNF185, TFAP2C, IL11, ERMP1, ZNRF3, ZNF609, EXOSC5, LPL, RASSF5, WSB2, CEMIP, TMC8, GDAP1, RRP36, NME1, BCKDK
